Paper: PMC10012538 (part 3 of 3)
Source: Rummagene, which extracts columns of genes from supplementary tables. Genes are given as human symbols even where the study used another organism, and not in the table's order.

Column: 12967_2023_4033_MOESM10_ESM.xlsx-Table_S8-mRNA_DEGs_in_Tumor_and_Normal_Groups_n_2145
Genes (2137): A4GALT AADAC AAMDC AASS ABAT ABCA13 ABCA6 ABCA8 ABCA9 ABCC3 ABCC9 ABCG2 ABHD11 ABHD17C ABHD8 ABI3BP ABLIM3 ACACB ACADM ACADSB ACAN ACE2 ACER2 ACKR1 ACKR2 ACKR3 ACOX2 ACTA2 ACTC1 ACTG2 ADAM12 ADAM23 ADAM33 ADAM8 ADAMDEC1 ADAMTS1 ADAMTS12 ADAMTS14 ADAMTS15 ADAMTS2 ADAMTS6 ADAMTS8 ADAMTSL1 ADAMTSL3 ADAMTSL4 ADAP1 ADCY2 ADCY5 ADD2 ADGRD1 ADGRE2 ADGRF4 ADGRG1 ADGRG2 ADGRG5 ADGRL3 ADH1B ADH1C ADM2 ADRB2 AFF3 AGBL2 AGMAT AGRN AGT AHNAK AHNAK2 AIF1L AJUBA AK4 AKAP12 AKAP19 AKAP6 AKR1B10 AKR1C1 AKR1C2 AKR1C3 ALDH1L1 ALDH3A1 ALDH3A2 ALDH6A1 ALDOB ALDOC ALKBH7 ALOX12 AMH AMOTL1 AMPH AMT ANGPT1 ANGPT2 ANGPTL1 ANGPTL4 ANK2 ANKRD13B ANKRD29 ANKRD33B ANKRD35 ANKRD37 ANKRD65 ANKS4B ANLN ANO5 ANO9 ANOS1 ANTXR2 AOC1 AOC3 AOX1 AP1M2 AP1S3 APBB1 APCDD1 APLN APLP1 APOB APOBEC3B APOC1 APOD APOE AQP3 AR ARFGEF3 ARHGAP10 ARHGAP11A ARHGAP11B ARHGAP20 ARHGAP24 ARHGAP39 ARHGAP6 ARHGAP8 ARHGEF25 ARHGEF26 ARHGEF37 ARHGEF38 ARHGEF4 ARL4D ARLN ARMCX1 ARMCX2 ARPC1B ARRDC4 ARSL ASAH2 ASAP3 ASB2 ASCL2 ASF1B ASPA ASPHD1 ASPM ATAD2 ATAD5 ATF3 ATL1 ATOH8 ATP11A ATP13A4 ATP1A2 ATP1B2 ATP2A1 ATP5PF ATP8B2 AUNIP AURKA AURKB B3GALT4 B3GNT6 B3GNT8 BAG3 BAIAP2L1 BAIAP2L2 BAMBI BARX1 BATF BATF2 BBC3 BCKDHA BCL11A BCL2 BCL2A1 BCL2L14 BDH2 BDKRB1 BEX3 BEX4 BEX5 BGN BHMT2 BID BIK BIRC5 BLM BLVRB BMERB1 BMP1 BMP6 BMP8A BMPR1B BNC2 BNIP3 BNIP5 BOC BOP1 BORA BRCA1 BRCA2 BRI3BP BRIP1 BTC BTD BTG2 BUB1 BUB1B C10orf95 C11orf96 C12orf75 C14orf132 C16orf89 C1QL1 C1QTNF2 C1QTNF3 C1QTNF6 C1QTNF7 C1orf21 C2 C2CD4A C2CD4D C2orf15 C2orf72 C3orf18 C3orf52 C3orf70 C4BPA C4BPB C5orf34 C7 CA11 CA14 CA2 CAB39L CACNA1D CACNA1H CACNA2D1 CACNA2D2 CACNB2 CACNB4 CAD CADM1 CADM3 CADM4 CALCOCO1 CAMK1D CAND2 CAP2 CAPN12 CAPN6 CAPN9 CARD11 CARD14 CARNS1 CASQ2 CATSPERB CAV1 CAVIN1 CAVIN2 CBFA2T3 CBLC CBR1 CBX2 CBX7 CC2D2A CCDC106 CCDC107 CCDC138 CCDC146 CCDC150 CCDC34 CCDC69 CCDC78 CCDC80 CCDC9B CCL11 CCL15 CCL20 CCL21 CCL3 CCL3L3 CCL4L2 CCN4 CCNA2 CCNB1 CCNB2 CCNE1 CCNE2 CCNF CCNI2 CCNO CCR10 CD1C CD300LF CD36 CD72 CD79B CD80 CDC20 CDC25A CDC25B CDC25C CDC45 CDC6 CDC7 CDCA2 CDCA3 CDCA5 CDCA7 CDCA8 CDCP1 CDH11 CDH17 CDH2 CDH23 CDH3 CDIP1 CDK1 CDKN1A CDKN1C CDKN3 CDON CDT1 CDX2 CEACAM6 CEBPD CELF2 CELSR1 CELSR3 CEMIP CEMIP2 CENPA CENPE CENPF CENPI CENPK CENPL CENPM CENPN CENPO CENPU CENPW CEP15 CEP55 CEP72 CEP85L CERS4 CES1 CES2 CETP CFAP157 CFAP221 CFAP251 CFAP43 CFAP91 CFB CFD CFL2 CFP CGAS CGN CGNL1 CH25H CHADL CHAF1B CHDH CHEK1 CHEK2 CHGA CHI3L1 CHIC1 CHIT1 CHL1 CHML CHRDL1 CHRM3 CHRNA5 CHRNA7 CHST1 CHST13 CHST15 CHSY3 CHTF18 CIART CIDEC CILP CILP2 CIMAP3 CIP2A CIT CITED2 CKAP2 CKAP2L CKB CKS1B CKS2 CLCN2 CLCN4 CLCN5 CLDN1 CLDN11 CLDN2 CLDN3 CLDN4 CLDN5 CLDN7 CLEC10A CLEC3B CLEC5A CLIC3 CLIP3 CLIP4 CLMB CLMP CLN6 CLRN3 CLSPN CLSTN2 CLTB CLU CMTM7 CNFN CNGA1 CNN1 CNR1 CNRIP1 CNTN1 CNTN4 COL10A1 COL11A1 COL12A1 COL14A1 COL1A1 COL1A2 COL21A1 COL22A1 COL23A1 COL28A1 COL3A1 COL4A1 COL4A5 COL4A6 COL5A1 COL5A2 COL6A3 COL7A1 COL8A1 COLEC12 COMP COPZ2 CORIN CORO2B COX7A1 CPA3 CPE CPEB2 CPED1 CPLX1 CPNE7 CPXM1 CPXM2 CRACD CRACR2B CREB3L1 CREG2 CRLF1 CROT CRY2 CRYAB CRYL1 CSMD2 CSRNP1 CSRNP3 CSRP1 CSRP2 CST1 CST2 CSTA CTF1 CTHRC1 CTLA4 CTSF CTSV CTTNBP2 CXCL1 CXCL10 CXCL11 CXCL12 CXCL14 CXCL16 CXCL17 CXCL3 CXCL6 CXCL8 CXCL9 CXCR2 CYB5R1 CYBRD1 CYP1B1 CYP27B1 CYP2B6 CYP2C18 CYP39A1 CYP4F12 CYRIA CYS1 CYSLTR1 DAAM2 DACT3 DARS2 DBF4 DCAF13 DCBLD1 DCHS2 DCLK1 DCLK2 DCN DDIAS DDR2 DDX11 DENND2A DENND2C DEPDC1 DEPDC1B DES DGKG DGKI DHRS2 DHRS7 DHRS9 DIAPH3 DIRAS1 DIRAS3 DISP1 DIXDC1 DKC1 DKK2 DLG2 DLGAP5 DMD DMPK DNA2 DNAAF9 DNAH17 DNAH2 DNAH3 DNAH5 DNAJB4 DNAJB5 DNAJC18 DNAJC22 DNASE1L3 DNM3 DNMT1 DNMT3B DOCK3 DPT DPY19L1 DSCC1 DSEL DSG2 DSN1 DSTN DTL DTNA DTX3 DTX4 DUOX1 DUOXA1 DUSP1 DUSP19 DUSP5 DYNC1I1 DZIP1 E2F1 E2F2 E2F3 E2F7 E2F8 EBF4 ECEL1 ECHDC2 ECHDC3 ECM1 ECRG4 ECT2 EDN3 EEF1A2 EFCC1 EFEMP1 EFHC2 EFHD1 EFNA2 EFNA3 EFS EGFL6 EGR1 EGR3 EHF EIF4E3 ELF3 ELFN2 ELL2 EME1 EML1 EMP1 EMP3 EMX1 ENC1 ENTPD3 ENTREP1 EOMES EPB41L3 EPCAM EPHA10 EPHA4 EPHA7 EPHB2 EPHB6 EPHX1 EPHX2 EPM2A EPOP EPS8L3 EPSTI1 ERCC6L ERFE ERN2 ERO1B ESCO2 ESM1 ESPL1 ESR1 ESRP1 ESRRG ETFDH ETNK2 ETV4 EVA1A EVC EVC2 EXO1 EYA2 EZH2 F10 F12 F13A1 F2R F2RL1 F2RL2 F5 FABP4 FABP6 FAHD2B FAIM2 FAM107A FAM110B FAM110D FAM111B FAM117A FAM13A FAM13C FAM149A FAM161B FAM180A FAM184A FAM227A FAM228B FAM229B FAM3B FAM3D FAM50B FAM81A FAM91A1 FANCA FANCB FANCD2 FANCI FAP FAR2 FAXC FAXDC2 FBLN1 FBLN2 FBXL22 FBXL6 FBXL7 FBXO17 FBXO27 FBXO32 FBXO41 FCGBP FCGR1A FCGR3A FCHO1 FCN1 FEN1 FERMT1 FERMT2 FEZ1 FGF13 FGF14 FGF2 FGF7 FGFBP1 FGFR1 FGFR4 FGL2 FHL1 FHL5 FHOD3 FIBIN FIGN FIGNL1 FILIP1 FIRRM FKBP10 FKBP5 FLNA FLNC FMO2 FN1 FNBP1 FNDC1 FNDC4 FNDC5 FOLR2 FOS FOSB FOXA2 FOXA3 FOXD2 FOXF1 FOXF2 FOXL1 FOXM1 FOXN3 FOXP2 FOXP3 FOXS1 FRK FRMD3 FRMD5 FRMD6 FRZB FSIP2 FUT4 FUZ FXYD6 FZD10 FZD2 GAB1 GABARAPL1 GABRB3 GABRD GAD1 GADD45B GADD45G GALNT15 GALNT16 GALNT17 GAMT GAS1 GAS2L3 GAS7 GBP5 GCNT2 GCNT4 GDA GDF15 GDPD2 GDPD3 GDPD5 GEN1 GFOD1 GFRA1 GFRA3 GGH GGT6 GHR GINS1 GINS2 GINS4 GJB1 GJB3 GJB4 GKN1 GLI3 GLIPR2 GLRB GLTP GLUL GNAI1 GNAL GNAO1 GNAZ GNG11 GNG4 GNG7 GOLT1A GPAT3 GPD1L GPER1 GPLD1 GPM6B GPR146 GPR155 GPR160 GPR3 GPR35 GPR39 GPRASP1 GPRASP2 GPRC5A GPRIN1 GPRIN3 GPT GPX2 GPX3 GRB7 GREM2 GRHL2 GRIK5 GRIN2A GRIN2D GRIP1 GSDMB GSN GSPT2 GSTA1 GSTA4 GSTM2 GSTM3 GSTM5 GTSE1 GYPC HACD1 HACD4 HADH HAGHL HAND2 HAPLN3 HAS3 HASPIN HAVCR2 HBA2 HBB HCN2 HDAC9 HDC HDGFL3 HDX HEATR1 HELB HELLS HELZ2 HENMT1 HES2 HES6 HGD HGH1 HIF3A HJURP HK2 HK3 HKDC1 HLF HMCN2 HMGA1 HMGA2 HMGB3 HMGN5 HMMR HNF1A HNF1B HNF4A HNF4G HOMER2 HOOK1 HOXA10 HOXA11 HOXA13 HOXA2 HOXA4 HOXA5 HOXB13 HOXB6 HOXB7 HOXB9 HOXC10 HOXC11 HOXC6 HOXC8 HOXC9 HPDL HPGD HPGDS HRH2 HROB HSD17B6 HSH2D HSPA2 HSPB1 HSPB6 HSPB7 HSPB8 HSPD1 HTR1D ICOS ID1 ID3 ID4 IDO1 IER5L IFI30 IFI6 IGF2BP2 IGF2BP3 IGFBP2 IGFBP3 IGFBP5 IGFBP6 IGSF1 IGSF10 IKBKE IL11 IL11RA IL16 IL17D IL17RB IL23A IL24 IL2RA IL2RG IL32 IL33 IL33R IL4I1 IL6R ILDR1 ILK INAFM2 INAVA INHBA INKA1 INKA2 INMT INPP5A INSYN1 IQANK1 IQCN IQGAP3 IRAG1 IRF8 IRX3 ISG15 ITGA11 ITGA2 ITGA7 ITGA8 ITGA9 ITGAX ITIH5 ITM2A ITPKB ITPR1 ITPR3 IYD JAK3 JAKMIP2 JAM2 JAM3 JCHAIN JDP2 JPH2 JUN JUNB JUND KANK2 KAT2B KBTBD12 KCNAB1 KCNC3 KCND3 KCNE3 KCNE4 KCNH2 KCNIP3 KCNJ12 KCNJ14 KCNJ15 KCNJ5 KCNK3 KCNMA1 KCNMB1 KCNN3 KCNN4 KCNQ4 KCTD15 KDELR3 KDF1 KIAA1549 KIAA1614 KIF11 KIF12 KIF14 KIF15 KIF18A KIF18B KIF20A KIF20B KIF21B KIF23 KIF24 KIF26B KIF2C KIF4A KIFC1 KIT KL KLF15 KLF2 KLF4 KLF8 KLF9 KLHDC1 KLHDC7B KLHDC8A KLHDC8B KLHL13 KLHL35 KLK6 KNL1 KNSTRN KNTC1 KPNA2 KREMEN2 KRT17 KRT18 KRT20 KRT23 KRT7 KRT8 KRT80 KRTCAP3 L1CAM L3MBTL4 LAD1 LAMA2 LAMB3 LAMC2 LAMP3 LANCL3 LARGE2 LARP6 LAYN LBX2 LDB3 LDHD LDOC1 LEF1 LEPR LGALS4 LGALS9C LGI4 LGR5 LHPP LHX4 LIF LIFR LIG1 LILRB4 LILRB5 LIMCH1 LIMK1 LIMS2 LINGO1 LIPF LIPG LLGL2 LMNB1 LMNB2 LMO3 LMOD1 LONRF2 LOXL2 LPAR1 LRCH2 LRFN4 LRP8 LRRC17 LRRC2 LRRC3 LRRC4 LRRK2 LRRN4CL LSR LTBP4 LTF LY6E LY75 LYN LYNX1 LYVE1 LZTS1 MACC1 MACROH2A2 MAD2L1 MADCAM1 MAF MAGEE1 MAGEH1 MAGI2 MAL2 MALL MAMDC2 MAOA MAOB MAP1B MAP2 MAP3K21 MAP6 MAP7 MAP9 MAPK10 MAPK15 MAPK3 MAPK8IP1 MAPRE3 MAPT MARCKSL1 MARK1 MARVELD2 MARVELD3 MASP1 MASTL MATN2 MATN3 MC1R MCC MCIDAS MCM10 MCM2 MCM4 MCM7 MCM8 MDFI MDGA1 MDK ME1 MEIS1 MEIS2 MELK MELTF MEOX1 MEST MET METTL27 MEX3A MFAP2 MFAP4 MFAP5 MGAM MGAM2 MGP MICALL1 MICB MICU3 MID2 MINAR1 MINDY1 MISP MITF MKI67 MKNK2 MKX MLLT11 MMP1 MMP10 MMP11 MMP12 MMP28 MMP3 MMP7 MMP9 MMRN1 MMS22L MN1 MND1 MNX1 MOCOS MOCS1 MOGAT3 MPC1 MPDZ MPP1 MPP2 MPP7 MPV17L MPZ MRGPRF MROH6 MS4A2 MSH5 MSLN MSR1 MSRB3 MST1R MSX2 MT-ND6 MT1E MT1G MT1M MT1X MT2A MTBP MTFR1L MTFR2 MTHFD1L MTHFD2 MTURN MUC12 MUC13 MUC16 MUC3A MUCL3 MXD1 MXI1 MXRA5 MXRA7 MYB MYBL2 MYEF2 MYEOV MYH11 MYL6 MYL9 MYLK MYO1B MYO7A MYOCD MYOM1 MYOM2 MYOM3 MYRF MYRIP MYZAP NAALADL1 NACAD NANOS1 NAP1L5 NBEA NCALD NCAM1 NCAM2 NCAPD3 NCAPG NCAPG2 NCAPH NCEH1 NCKAP5 NCR3LG1 NCS1 NDC1 NDC80 NDN NDNF NDRG2 NDRG4 NEB NECAB1 NEGR1 NEIL3 NEK2 NELL2 NETO2 NEURL3 NEXN NFASC NFATC4 NFE2L3 NFIX NFKBIE NGFR NHSL2 NIBAN1 NICOL1 NLGN4X NLRC5 NME1 NME4 NMUR1 NNAT NOP2 NOTCH3 NOVA1 NOX1 NOX4 NPFFR1 NPIPB11 NPR1 NPR3 NPTX2 NPTXR NR2F1 NR3C1 NR3C2 NR4A1 NR4A3 NR5A2 NR6A1 NRG1 NRN1 NRTN NRXN3 NSG1 NTN1 NTN4 NTRK2 NUDCD1 NUDT7 NUF2 NUP62CL NUPR1 NUSAP1 NXN NXPH3 NXPH4 OAS2 OAS3 OAT OCLN OGN OIP5 OLFM1 OLFML2B OLFML3 OLR1 OMD ONECUT2 ORC1 ORC6 OSBPL1A OSBPL3 OSBPL6 OSCAR OSGIN1 OSM OSR1 OTX1 OVOL1 OXCT1 OXTR P2RX1 P2RY1 P2RY14 P2RY6 P3H2 P3H4 P4HA3 PABPC1L PACC1 PAFAH1B3 PAIP2B PAK3 PALLD PALM PALM2AKAP2 PALMD PAMR1 PAQR4 PAQR7 PARD6B PARD6G PARP14 PARPBP PASK PAX8 PBK PBX1 PBX4 PBXIP1 PCDH7 PCDH9 PCDHB4 PCDHGA2 PCDHGB5 PCDHGB6 PCDHGB7 PCDHGC3 PCLAF PCNA PCSK1 PCSK1N PCSK9 PDE1A PDE1B PDE1C PDE2A PDE4C PDE5A PDE7B PDE8B PDE9A PDGFD PDGFRB PDK4 PDLIM2 PDLIM3 PDLIM4 PDX1 PDZD2 PDZD4 PDZRN3 PEG3 PER1 PER3 PGC PGGHG PGM2L1 PGM5 PGR PHC1 PHGDH PHLDA2 PHYHD1 PHYHIP PI16 PID1 PIF1 PIGW PIK3AP1 PIK3C2G PILRB PIM1 PIMREG PINK1 PINLYP PIP5K1B PIPOX PITPNM3 PITX1 PKDCC PKHD1 PKIA PKIG PKMYT1 PKNOX2 PLA1A PLA2G7 PLAC9 PLAU PLAUR PLCD1 PLCD4 PLCH1 PLCL1 PLEK2 PLEKHG4 PLEKHO1 PLEKHS1 PLIN4 PLK1 PLK4 PLN PLOD3 PLPP1 PLPP2 PLPP3 PLPP7 PLXNA1 PLXNB3 PMAIP1 PMEPA1 PMFBP1 PMM1 PMP22 PNCK POC1A PODN PODNL1 PODXL POF1B POLD1 POLE2 POLQ POLR1G POP1 POPDC1 POPDC2 POU5F1 POU6F1 PPAT PPL PPM1H PPM1K PPP1R12B PPP1R14A PPP1R3C PPP1R3F PPP1R3G PPP2R2B PPP2R3A PRADC1 PRAG1 PRAME PRC1 PRDM5 PRDM8 PRELP PRICKLE2 PRIMA1 PRKAA2 PRKACB PRKAR2B PRKCB PRKCG PRKG1 PRKN PRNP PROC PRR11 PRR15 PRR15L PRR19 PRR5L PRR7 PRRG3 PRRT1 PRSS22 PRUNE2 PSCA PSD PTGDR2 PTGDS PTGER1 PTGER3 PTGIS PTGR1 PTGS1 PTHLH PTK7 PTN PTPN13 PTPRD PTPRH PTPRO PTPRS PTPRZ1 PTTG1 PUS7 PYCR1 PYCR3 PYGM PYGO1 QSOX2 RAB15 RAB19 RAB30 RAB3A RAB3C RAB3IP RAB42 RAB6B RAB9B RAD51 RAD51AP1 RAD54B RAD54L RAI2 RAMP1 RAP1A RARRES1 RASD2 RASGEF1A RASGRP2 RASL11A RASL11B RASL12 RASSF7 RBL1 RBMS3 RBP1 RBP7 RBPMS RBPMS2 RCAN2 RCC1 RCC2 RCOR2 RCSD1 RDM1 RECK RECQL4 REEP1 REEP2 RELN RELT RERG RFC3 RFC4 RFWD3 RGMA RGMB RGN RGS11 RGS2 RGS4 RGS5 RGS9 RHBDF2 RHEX RHOB RHOJ RHPN1 RHPN2 RIMBP2 RIMS3 RIPK2 RMI2 RNASE1 RNF122 RNF128 RNF150 RNF180 RNF207 RNF217 RNF43 RNFT2 RNLS ROGDI ROR1 ROR2 RORA RPP25 RPS6KA5 RRAD RRM2 RSKR RSPO3 RTKN RTKN2 RTL5 RTL8B RTN1 RTN4R RUMY1 RUMY2 RUNDC3B RUNX1 RYR2 RYR3 S100A1 S100A8 S100A9 S100B SACK1B SACK1E SACK1H SALL2 SALL4 SAMD12 SAPCD2 SAT2 SATB1 SATB2 SBSPON SCARA3 SCARA5 SCG2 SCIN SCN3A SCN3B SCN4B SCN7A SCRG1 SCUBE1 SCUBE2 SDS SEL1L3 SELENBP1 SELENOM SELENOP SELP SEMA3D SEMA3E SEMA4G SEMA5B SEMA6D SERP2 SERPINA1 SERPINB5 SERPINE1 SERPINH1 SERTAD1 SERTAD4 SETBP1 SEZ6L2 SFRP1 SFRP4 SGCA SGCD SGCE SGK1 SGO1 SGO2 SGSM1 SH2D2A SH3BGR SH3BGRL SH3KBP1 SH3TC2 SHCBP1 SHF SHH SHISA3 SHISAL1 SIDT2 SIGLEC12 SIK1 SINHCAF SIRPB1 SIX1 SIX4 SKA1 SKA3 SKP2 SLAIN1 SLAMF8 SLC11A1 SLC12A7 SLC12A8 SLC15A1 SLC16A7 SLC16A9 SLC17A9 SLC1A5 SLC1A7 SLC22A17 SLC25A23 SLC25A34 SLC25A4 SLC25A42 SLC26A6 SLC27A2 SLC28A2 SLC28A3 SLC29A2 SLC2A12 SLC2A4 SLC2A5 SLC39A10 SLC39A5 SLC44A4 SLC4A11 SLC4A3 SLC51A SLC52A2 SLC52A3 SLC5A6 SLC60A1 SLC6A14 SLC6A16 SLC7A11 SLC7A4 SLC7A8 SLC9A4 SLC9A5 SLC9A9 SLCO4A1 SLIT2 SLIT3 SLITRK6 SLX4IP SMAD9 SMARCD3 SMC2 SMC4 SMDT1 SMIM10 SMIM10L2A SMIM14 SMIM22 SMIM5 SMOC2 SMPD1 SMPDL3B SMTN SNCA SNCG SNORC SNPH SNRPN SNTA1 SNX10 SOBP SOCS2 SOD3 SORBS1 SORBS2 SOSTDC1 SOX15 SOX17 SOX2 SOX21 SOX4 SOX5 SOX6 SOX9 SPACA4 SPACA9 SPAG16 SPAG5 SPARC SPARCL1 SPART SPATA13 SPC24 SPC25 SPDL1 SPDYE5 SPEG SPINK1 SPOCD1 SPON1 SPP1 SPTBN4 SPTSSB SRMS SRPX SSBP2 SSC5D SSPN ST14 ST3GAL3 ST6GALNAC2 ST6GALNAC3 ST6GALNAC6 ST8SIA1 STAC3 STARD5 STARD9 STAT1 STC2 STIL STK31 STK32B STON1 STOX2 STRA6 STRIP2 STUM SUCNR1 SULF1 SUSD4 SUSD5 SVEP1 SVIL SYN2 SYNC SYNDIG1 SYNE1 SYNGR1 SYNM SYNPO2 SYP SYPL2 SYTL5 TACC3 TACR2 TAFA5 TAGLN TAMALIN TARBP1 TBC1D30 TBC1D31 TBX1 TCEA3 TCEAL1 TCEAL3 TCEAL7 TCF21 TCF7L1 TDO2 TDRD5 TDRD6 TDRP TEAD4 TEDC2 TEF TENM2 TENT5B TESMIN TFAP2A TFF2 TGFB1I1 TGFBR3 THBD THBS2 THEM6 THNSL2 THRB THSD4 THY1 TIAM1 TICRR TIGD1 TIGIT TIMELESS TIMP1 TIMP3 TIMP4 TIPE3 TK1 TLCD1 TLE2 TLE4 TLL1 TLR3 TLX1 TM4SF5 TMC5 TMC6 TMC7 TMCC2 TMEM100 TMEM108 TMEM132A TMEM139 TMEM150B TMEM200A TMEM200B TMEM220 TMEM238L TMEM25 TMEM255A TMEM26 TMEM47 TMEM63A TMEM71 TMEM74B TMEM8B TMOD1 TMOD2 TMPRSS3 TMPRSS4 TMT1A TMT1B TMTC1 TNFRSF10A TNFRSF10B TNFRSF11B TNFRSF12A TNFRSF25 TNFRSF4 TNFRSF9 TNFSF11 TNFSF12 TNFSF15 TNFSF4 TNNC1 TNNI1 TNS1 TNS2 TNXB TOM1L2 TOMM34 TONSL TOP2A TOX TOX2 TOX3 TP53INP2 TP73 TPD52L1 TPM1 TPM2 TPSAB1 TPSB2 TPX2 TRABD2A TRAIP TREM1 TREM2 TRIB3 TRIM10 TRIM15 TRIM31 TRIM59 TRIP13 TROAP TRPC1 TRPM2 TRPV6 TSC22D3 TSHZ3 TSPAN13 TSPAN2 TSPAN5 TSPAN7 TSPAN8 TSPOAP1 TSPYL2 TSPYL5 TTC28 TTC9 TTK TTLL6 TTLL7 TTYH3 TUB TUBA1A TUBB2A TUBB2B TUBB3 TUBB6 TUSC1 TUSC3 TWIST2 TWNK TXNIP TYMP TYMS UAP1L1 UBD UBE2C UBE2QL1 UBE2S UBE2T UCHL1 UGT8 UHRF1 ULBP2 UNC13A URB2 USH1C USP2 USP43 USP51 UST VAMP2 VAT1L VAV2 VCAN VIL1 VLDLR VSIG2 VSIR VSTM2L VSTM4 WASF3 WDHD1 WDR62 WDR72 WDR90 WDR97 WFDC1 WIPF3 WLS WNT2 WNT4 WNT5B WNT7B WNT9A WSCD1 WWC1 XCR1 XK XKR9 XPNPEP2 XPO5 XRCC2 YDJC ZBTB16 ZBTB4 ZBTB47 ZBTB7C ZCCHC24 ZDBF2 ZDHHC23 ZFP28 ZFP36 ZFPM2 ZGRF1 ZIC2 ZIK1 ZMYND15 ZNF134 ZNF135 ZNF165 ZNF195 ZNF229 ZNF239 ZNF287 ZNF331 ZNF354C ZNF367 ZNF385B ZNF385D ZNF415 ZNF468 ZNF469 ZNF470 ZNF471 ZNF483 ZNF485 ZNF518B ZNF568 ZNF569 ZNF570 ZNF595 ZNF626 ZNF662 ZNF677 ZNF695 ZNF71 ZNF724 ZNF761 ZNF793 ZNF829 ZNF844 ZNF853 ZNF860 ZNF879 ZNF880 ZNF888 ZSCAN18 ZSCAN31 ZWILCH ZWINT

Column: 12967_2023_4033_MOESM10_ESM.xlsx-Table_S9-Mitochondria-related_DGEs_n_183
Genes (183): AASS ABAT ABCA9 ABCG2 ABHD11 ABHD8 ABLIM3 ACACB ACADM ACADSB ACE2 AGMAT AK4 AKR1B10 ALDH1L1 ALDH3A2 ALDH6A1 ALKBH7 ALOX12 AMT ANK2 ANKRD37 ARMCX1 ARMCX2 ASAH2 ATP2A1 BAG3 BBC3 BCKDHA BCL2 BCL2A1 BID BIK BNIP3 BRI3BP BTD CAVIN1 CCNB1 CDC25C CDK1 CHDH CLU CNR1 COL7A1 COX7A1 CROT CRYAB CYB5R1 CYP1B1 CYP27B1 DARS2 DCN DHRS2 DLGAP5 DMPK DNA2 DNM3 DNMT1 E2F1 ECHDC2 ECHDC3 EFHD1 EPHA4 EPHX2 ETFDH EYA2 FAM110B FEN1 FEZ1 FKBP10 GABARAPL1 GLUL GPER1 HADH HEATR1 HELZ2 HIF3A HJURP HK2 HK3 HKDC1 HMGA1 HMGN5 HPDL HSPD1 IFI6 IKBKE JUN KANK2 KLK6 LDHD LIG1 LIPF LRRK2 LYN MACC1 MAOA MAOB MAP1B MAPK10 MAPK3 MAPK8IP1 MAPT MARK1 ME1 MICU3 MLLT11 MMP1 MMP9 MOCS1 MPC1 MPV17L MSRB3 MT-ND6 MTFR1L MTFR2 MTHFD1L MTHFD2 MXD1 MYEF2 MYOM2 NDRG4 NEB NME1 NME4 NOX1 NOX4 NR3C1 NR4A1 OAT OSBPL1A OXCT1 P2RY1 PDE2A PDK4 PGR PID1 PIF1 PINK1 PLAUR PLN PMAIP1 POLQ POU5F1 PPM1K PPP2R2B PRKAA2 PRKN PYCR1 RAB3A RAD51 RECQL4 REEP1 RGS2 RNF122 RUMY1 SDS SGK1 SLC25A23 SLC25A34 SLC25A4 SLC25A42 SLC2A4 SLIT3 SMARCD3 SMDT1 SNCA SNPH SOX4 SPART TLR3 TMEM71 TMEM8B TOMM34 TP73 TREM2 TRIM31 TSPOAP1 TUSC3 TWNK TXNIP TYMP TYMS

Column: 12967_2023_4033_MOESM10_ESM.xlsx-Table_S12-DGEs_in_High_and_Low_Risk_Groups_n_298; 12967_2023_4033_MOESM10_ESM.xlsx-Table_S12-Unnamed_1
Genes (298): ABCA9 ACSS3 ACTA2 ACTG2 ADAM33 ADAMTS12 ADCY2 ADCY5 ADGRD1 ADGRF1 AEBP1 ALDH3A1 AMIGO2 ANGPTL1 ANTXR1 ANXA13 AOC3 AOX1 APOB APOD AR ARHGEF25 ARSI ASPN ATP1A2 BARX1 BGN BICC1 BMPR1B BNC2 BOC C14orf132 C7 CA2 CACNG4 CADM3 CCDC8 CCDC80 CDH11 CDX1 CERCAM CHRDL1 CHRDL2 CILP CIMAP3 CLDN11 CLMP CNN1 CNTN1 CNTNAP2 COL10A1 COL11A1 COL12A1 COL14A1 COL1A1 COL1A2 COL3A1 COL5A1 COL6A2 COL6A3 COL8A1 COL8A2 COMP CPXM2 CRABP2 CRISPLD1 CRYAB CSDC2 CST1 CST2 CTHRC1 CYP1B1 CYS1 DACT1 DACT3 DCLK1 DCN DDR2 DES DKK2 DOK5 DPEP1 DPYSL3 ECEL1 ECRG4 EFEMP1 EFEMP2 EFNB3 ELFN2 ELN EMILIN1 EMX1 EPHA7 EVC EYA4 FAM180A FAP FBLN1 FBLN2 FBN1 FBXO17 FGF14 FGF7 FIBIN FKBP10 FLNC FMO2 FN1 FNDC1 FOXC2 FOXP2 FREM1 GALNT15 GAS1 GASK1A GFPT2 GLI1 GLT8D2 GREM1 GREM2 GUCY1A1 GXYLT2 HAND2 HCAR1 HIF3A HMCN1 HMCN2 HOPX HSPB6 HSPB7 HSPB8 HTR1D HTRA3 IGF2 IGFBP6 INHBA INMT INSYN1 IQSEC3 ISLR ISLR2 ISM1 ITGA11 ITGBL1 JPH2 KCNK3 KCNMA1 KRT20 L1CAM LMO3 LMOD1 LRRN1 LRRN4CL LTBP2 LUM MAOA MAP1A MATN3 MEDAG MEOX2 MFAP2 MFAP4 MFAP5 MGP MKX MMP11 MMP2 MN1 MOXD1 MRGPRF MSRB3 MUCL3 MXRA8 MYH11 MYL9 MYLK MYOM3 NACAD NALCN NCAM2 NDN NLGN4Y NOX4 NPR3 NPTX2 NPTXR NRXN2 NRXN3 NTM NXPH3 OGN OLFML2B OMD ONECUT3 P3H3 P4HA3 PALM PCDHB5 PCSK1N PDE3A PDGFRL PDLIM3 PDZD4 PDZRN3 PEG10 PEG3 PGM5 PI15 PI16 PID1 PLIN4 PLN PLPP7 PLXDC2 PLXNA4 PNMA8A PODN PRELP PRODH PRRX1 PRUNE2 PTGER3 PTGIS QPRT RAMP1 RASL10B RASSF10 RBP4 RBPMS2 RERG RGMA RGS4 RNF150 ROR2 RPS4Y1 RRAD RSPO3 SALL2 SCARF2 SCRG1 SEMA6A SERPINE2 SERPINF1 SFRP1 SFRP2 SFRP4 SGCA SHISA2 SHISA3 SHISAL1 SIX2 SLC22A17 SLC3A1 SLC6A14 SLC7A4 SLIT2 SMOC2 SORCS2 SPEG SPOCK1 SPON1 SRPX SSC5D ST6GALNAC5 STON1 STUM SULF1 SYNC SYNDIG1 SYNPO2 SYT7 TAFA5 TAGLN TENM3 TENM4 TGFB1I1 THBS1 THBS2 THBS4 THY1 TIMP2 TIMP3 TMEM130 TNS1 TRABD2B TUB TWIST1 TWIST2 UCHL1 VCAN VGLL3 VSIG1 VSTM2L WNT11 WNT2 XPNPEP2 ZBTB16 ZFHX4
